Source: Rummagene, which extracts columns of genes from supplementary tables. Genes are given as human symbols even where the study used another organism, and not in the table's order.

Genes (57): TRIM10, TRIM11, TRIM13, TRIM14, TRIM15, TRIM16, TRIM17, TRIM2, TRIM21, TRIM22, TRIM23, TRIM24, TRIM25, TRIM26, TRIM27, TRIM28, TRIM29, TRIM3, TRIM31, TRIM32, TRIM33, TRIM35, TRIM36, TRIM37, TRIM38, TRIM39, TRIM4, TRIM40, TRIM41, TRIM42, TRIM44, TRIM45, TRIM46, TRIM47, TRIM48, TRIM5, TRIM50, TRIM52, TRIM54, TRIM55, TRIM56, TRIM58, TRIM59, TRIM6, TRIM61, TRIM62, TRIM63, TRIM65, TRIM66, TRIM67, TRIM68, TRIM69, TRIM7, TRIM72, TRIM73, TRIM8, TRIM9
Column: ol-14-02-2153.nxml--Unnamed_0
Caption: platform for study, 27 genes were elevated while 13 were decreased in lung tumors (**Table I**)  Comparison of the TRIM family genes expression within lung tumor and the adjacent normal lung in GSE19804Gene symbolTRIM2TRIM59TRIM68TRIM6TRIM24TRIM9TRIM27TRIM47TRIM11TRIM31TRIM62TRIM29TRIM15TRIM55TRIM41TRIM54TRIM26TRIM17TRIM45TRIM37TRIM32TRIM48TRIM65TRIM61TRIM38TRIM28TRIM14TRIM16LTRIM50TRIM46TRIM13TRIM7TRIM33TRIM78PTRIM67TRIM66TRIM23TRIM40TRIM10TRIM72TRIM36TRIM4TRIM8TRIM39TRIM5TRIM42TRIM52TRIM3TRIM44TRIM63TRIM35TRIM21TRIM56TRIM73TRIM22TRIM69TRIM16TRIM58TRIM25

Paper: PMC5530082
